Paper: PMC2981097
Source: Rummagene, which extracts columns of genes from supplementary tables. Genes are given as human symbols even where the study used another organism, and not in the table's order.

Column: v1.xml-TABLE_1-GENE_MUTATED
Genes (7): ATM BRCA1 BRCA2 BRIP1 MRE11 PALB2 RAD50
